Gene lists read by software from the paper's tables and supplementary files (Rummagene). Names were converted to human gene symbols, whatever the organism studied; row order is not kept.

Genes (2346): CADM4 GRIN1 GNB1L LINGO4 CDH16 CNNM1 C14orf180 MAMLD1 ADAMTS13 MFAP4 GPR12 KRT1 ASPSCR1 PFN3 CBARP WBP2 S100A2 NRXN2 SNTB1 SPINT1 SULT1A4 EMID1 PLEKHH3 KRTAP4-1 SLC44A4 PCDHA6 MYO1F BRD9 ACBD4 MYRF LOXL2 PGBD3 TIRAP KRTAP4-5 C1orf56 NIM1K EIF2B4 TCF25 C6orf136 TMEM8B ARHGAP9 TRIM62 STK25 INSM2 HRCT1 ALOXE3 SETD4 PTP4A3 ACSBG2 CEBPD GATA5 IP6K3 BCAR1 ADORA1 ARHGEF7 POU4F3 CMIP HIP1R CLXN LRRC37B HSPA12A SMCR8 FLNB PGGHG YY1 ARX ACTB OBP2B PABPN1L DOC2B NUMBL PRR35 S100A1 UNC93B1 SPDEF ESPNL DRAP1 ARHGAP45 PRKAG1 PDE6G FOXL2NB TTI1 PYGL SLC17A9 NPW LTBP3 LETM1 ZNF554 RHOQ PCDHA10 PROM1 LCN10 CSNK1D C7orf57 CXCL16 PGLYRP3 GPAA1 TRIM11 CD300C CRISPLD2 WNT10B VENTX EN2 TNFAIP2 CIC PYCR3 TNFSF12 SLC7A10 TOP3A CHD9 B4GALT7 TMEM119 MECOM CHST2 DIPK2A BTBD19 KLF4 LGALS13 NOL4 SULF2 NLGN1 DUSP6 PRKCH LDLRAD4 ACTG1 JMJD4 LHX1 NOS1 PLAAT4 GNAQ ZBTB10 SRD5A1 RANBP1 CLVS1 EEIG1 FANCE ARHGAP27 HECTD1 UBD TIGD5 TLX2 EEF1D CBY3 ERRFI1 NDST2 RUNDC3A CHAF1A KCNS1 FEM1B DUOXA1 XAB2 PCDHAC1 FLI1 CDH15 HYAL1 ACHE SDK2 KAT5 SNED1 ITLN2 KCNJ18 CTRL NPPC ADGRG5 ATP5F1D SLC26A4 DDHD1 MCTP2 NGB C1QTNF1 TNFRSF6B ECE2 MCRS1 SLC34A1 RPTN C1orf54 TNK2 GATA4 CRHR2 PLXND1 EVC2 RBPJL CBX4 UNCX MAMDC2 SNAI2 NUDT18 RHOD EMILIN1 HOXB7 GDPGP1 FZD5 USP6 ZNHIT2 RFX4 PLA2G4F CHMP2A AQP7 PDE4A SPRR2A INSRR SLC25A3 KAT2A SDC1 CALY RASA3 LY6D SLC19A1 LZTS3 TWF2 NR2F1 RPL36AL RPS7 NOTUM SCNN1D GON4L HHATL EXOC2 LMX1B LTK ICAM4 NFRKB RPRD1B BEAN1 HSD11B1L FRMD6 FZD7 GRHPR SYTL2 NEU4 CHAT TP53AIP1 NDRG2 LCAT PEAK3 ABHD14B GMFG CHRD OR52L1 SLC48A1 BMP6 RAB3A NRBP2 TMC6 TIPE2 NGFR PAF1 OPRL1 CAMKV ZNF536 RARA CNIH3 KEAP1 AP1S1 PTGER3 HMGA2 BAGE4 UNC5B TUBA1C NRN1 ARHGEF17 MKX CYP11B1 F11R FAM3B PAX9 CADM3 RGS9BP GNAL ACAP3 AIFM3 ADCY4 STAP2 LGALS3BP NFKBIL1 RP1L1 HS1BP3 B3GNT9 LRRC71 IDUA GP5 RUNX1 ALX4 TBX1 TMC1 TLNRD1 RNF32 SLC26A8 RAB13 DGKZ ZFP36L1 SLX9 FOXF1 POLR2A KCTD14 SLC22A11 NKX2-8 CILP MRAP BCL9 TACC3 RPS21 GDF7 SLC12A7 SLC12A3 ANAPC2 CAMKK1 LCN6 SLC34A3 C2CD4D CD5 TBX10 LIF RTN4R DLL1 ADHFE1 TRIM47 RASGEF1C TRAF4 SCGB3A1 ZNF250 MYBPC3 IZUMO4 POMT2 MT3 MRM2 SLC2A4RG MTCL1 EEFSEC GPS1 KCNQ4 INTS11 FSCN2 TMEM92 TRAF2 CDHR2 CAMK2G DRAM1 G0S2 CCNL2 EPHB3 CSPG4 YY1AP1 DRC5 CREB3L2 TAFA5 WWTR1 FBXL6 MAPK13 PRLR POLR1C SPRR2G ARAP1 FXYD5 USF1 PIP4K2B PAX5 THAP5 METTL1 SLC22A23 KRTAP1-5 SNX13 SLC7A5 ZBTB3 MAPK7 EXOC3L4 ZNF652 UNC13A PDE4DIP PDE1B SSNA1 LMNTD2 USP38 IHH ITGA9 ANXA2R TMEM98 IGSF21 ANGPT2 TREM1 TPSG1 LMAN1L DHRS7 PTP4A2 ITPKA FAT4 CPTP TM7SF2 SLC36A1 MICAL3 AKT1 GDNF IQCN JPH1 EBF1 TTLL9 ZNF717 DUS3L IMP3 KLHL22 SYTL1 PTGES2 FMO5 GLUD1 CDK5RAP3 NSG1 HPCAL1 CYP2D6 ATL1 CPLX3 TTC3 SLC30A3 IER5L PAX6 CDR2L CDH22 FAM53A VGF DMAC2 SLC35D3 PDE9A MATK ZNF283 RNASET2 ZBTB42 DLX2 NCK1 RRP1 OSMR KCNJ15 ESRRB CRNN KLHL29 GGACT MATN4 ZFP36 GCGR SEC14L5 CLEC11A SLC26A9 RRM2 DNAI1 PIGQ ARRB1 HIC1 SDHA PTGDS SLC6A19 KAZALD1 LGI3 TOR4A LRRC55 UBE2G2 RHBDF2 SRC NFKBIE APCDD1 YPEL4 FGF19 SLC52A2 ZNF469 ITGA10 SYT12 RAP2B PKDCC GNMT MMAB NOL3 FDXR CIMAP1A RASL10B UFSP1 NKX2-1 AQP1 NUP93 RNF150 CD70 TMSB10 SLC22A7 FBXO24 DPYSL2 NEMF CDHR1 SHOX2 FZD9 CBR3 RTN4RL1 ICAM2 FLT4 C1orf159 ADAP1 CLIC5 ZNF331 CRTC2 RSRC1 HRH3 RGMA EIF4A3 ITGA7 NTNG2 MAPRE2 HOXB9 CIBAR2 HCN3 TMEM250 HSPA2 NAT16 TDP2 KLC2 APCDD1L CARS2 KRTAP10-3 NUFIP2 FAM219A SLC35G6 SEMA4D ZC3HAV1 MC1R SHANK3 TRMT61A WSCD1 CTF1 CLK3 PDLIM7 SYNGAP1 PCYT1A LAMA3 CRABP1 DNAAF2 PCP2 PVALB HTT ISLR2 DNER CCL28 MAP4K5 SLA OR4N2 FFAR4 RNASE13 SERF2 PCDHA3 MARS2 SFRP4 CIAO2B MIB1 KRTAP10-10 PAQR9 ADAD2 NEURL1 AP3M2 ADAMTS10 IRF2BPL C2CD4C EML1 UAP1L1 DLGAP4 PRPH MC5R OR1K1 SERP1 TUBB4B ERCC6 DVL1 PCDH1 HSD11B2 RASGRF2 ZFHX4 CRB2 NPHP4 LHFPL5 NDRG1 TTC9B PPP1R11 ZNF565 PIP5KL1 IRF1 GPR84 TRPT1 AMZ1 STK32C CIB1 ALG3 MSX1 TMEM59L HAS3 SGSH VIM MED27 MELTF INSIG1 COX14 RUBCN LIX1L SLC7A6 GSX2 PMVK LRCH4 MYL2 POP5 SCNN1B H4C12 CYP26B1 CATSPERQ COL5A3 ACOT13 DMBT1 TUBGCP2 RIPK2 ANKRD35 TRIM46 DMTN LTBP4 LRP3 DRC4 MCAM OSBPL10 SUN3 STKLD1 CCDC102A SFRP5 EVI5L MYCBP2 ESYT1 ZNF850 POU2F2 CYP51A1 GRK4 LRRC45 EPHX3 CDK5R2 TMEM129 FAM78A EFNA3 DNASE1L2 RUFY1 SLC7A4 HOOK2 NCLN POLR2G THAP2 ABHD12B INHBB FNDC4 THBS2 IRX5 CDRT4 ARHGAP30 FHOD3 MLLT6 VWA5B2 EGLN2 ZNF566 COL15A1 RIPK3 BICD2 KRTAP10-12 FCER2 CGN ADARB2 PRKD3 KRTAP4-12 RPAP1 PLXNA4 DGKH DUSP9 MED11 TMED9 SLC5A9 PDE2A CFD GALR2 BRMS1L ATPSCKMT OSGIN1 NKAIN4 UAP1 MMEL1 CES2 SEPTIN5 RASGRF1 CRLF1 KISS1R MFSD11 IGSF9 CIMAP1C ADARB1 PCDHA9 SURF4 ALDOC PPP1R14A MPG CALB2 WNT11 STK11 EEF1AKMT3 TMOD1 SIM2 TNFRSF4 CGREF1 GJA4 XPOT CCR10 LZTS2 PRLHR DCXR PRPH2 PNPLA5 ZBTB16 INA CAPN11 NPNT ADAM15 ANKRD53 HAND1 BST1 LCK SMIM11 MIGA2 KHK EIF4A1 DAP3 BCAT1 GREM1 EHBP1L1 IGF1R RXFP4 P2RX6 SCARF1 FBXW4 MT1M CD68 IL17REL DGCR6 CRIP2 HMX3 FN3KRP SCRT1 PEBP1 ALDH3B1 RSAD2 RHOU GPD1 ENDOV HSD17B1 LBX2 ATP5ME BAHCC1 ANKRD29 NPM3 SLC39A6 GRM4 ACKR1 DNAAF19 CCDC159 NUDT1 DUSP15 RAB40C CRYAA THEMIS2 CD7 RABL6 GPR39 KIF3C PWWP2B NCALD PGR TYSND1 BARX2 GBX2 NHERF2 LINGO1 GRB10 TRIM17 OLFM2 ONECUT3 LGR6 TRAM2 ANKK1 MROH6 SLC25A39 PIAS3 MTX1 ZNF511 PRR29 MT2A CHRNA6 SOX7 PCSK4 DSG2 MPND CNTFR KRT7 PLET1 SLC6A18 COL20A1 TMEM200C DUSP23 ZNF503 SLC47A2 HRNR LEPROTL1 KRTAP4-2 DIRAS1 LAMC3 FAHD1 ZBTB7B STX1A MAFB CNNM2 GALNT16 KRT15 TMEM151B MRPL4 PLK3 SNAPC2 SLC13A5 BRAT1 RASGRP4 RHPN1 DNAJC5 ABHD14A-ACY1 OR1J1 TUBB3 NECTIN4 NOS1AP SHH SNX32 PACSIN1 ANP32E LIME1 NRARP CYP11B2 DUOXA2 ZNF687 ATP4A SPRING1 CHTF18 HMX1 PHLDA1 H3C11 TCIRG1 SNX18 CYP26A1 LHX5 HMX2 EPHB1 AQP3 OTX2 NPLOC4 EIF2A ACAT2 YIF1A SLC6A3 PTGER4 RNF182 COL1A1 ZDHHC22 SEMA4A UVSSA STUM ITGB4 MAGI2 H2AC25 PNP SPMAP2 AMH CAPN9 PLEC FOXG1 NEFM PIP4P1 HLA-B SH3PXD2B ADSS1 PITPNM3 SLX1A EGLN3 CROCC LYPD2 NTN1 MDGA2 HES2 KRTAP4-6 CRYBA2 DLK1 VPS13C SBK2 IFT172 SEC16A RTL10 IQCE SAP25 HES1 GRID1 DUSP5 SDF4 SERPINB9 S100A14 KRTAP10-5 LTBP2 CORO6 CLK2 C19orf25 PPP1R36 FLNC OPLAH VEGFA SCGB1C1 HGFAC PCDHB4 NHLRC4 KRTAP4-9 CYREN ATP2C2 ZFC3H1 F12 C2CD4A RAB34 FGF3 RUSC2 PRSS22 EIF5 PLA2G15 DPH1 KCNK12 CALHM3 SIPA1 SPEF2 COL4A2 SLC10A4 EVC TUFT1 DGCR8 REXO2 CERS2 TRIM27 LZTR1 FLRT2 ALOX5 CD1D WDR86 EEF2 THAP7 SHLD2 PI4KA MAPK14 S100A5 MMP11 GUK1 COL13A1 FUOM CACNA1B TRIL TMEM179 PDIA2 GOLGA2 FOXL2 ABCB8 CYB5R3 C1QL4 SEPTIN9 GBA1 FBXL15 GPR137B CASQ1 S100A13 CCT7 KRT19 YIF1B CCN2 ST6GALNAC4 SPRR2E GHSR GFUS OR10Q1 FBP1 ADGRG3 TPSD1 VAX2 PLXNC1 CYP11A1 EEF1A2 PTX3 CDC50B GSC TMX1 FIBCD1 ENPP7 PRIMA1 NDUFS6 RHOBTB2 GAPT NECTIN1 PCDHA13 ARF1 MLF1 CHD1L PCBP1 H2AC16 EGR4 VSIR IBA57 RIN1 MAPK3 PEAR1 WNT3A KRTAP12-4 PCDHAC2 SYT15 CRH ZFYVE28 ZBTB4 GRIK4 CBR1 FAM50B CCN4 SLC26A11 ATP1A4 PIGS MINAR1 ARID3A TMIGD2 TIMM50 NOXA1 TMEM52 TAF1C NR2F2 PVALEF MKNK2 TEPSIN HCN2 TSKU XKR5 NSUN2 GP1BB MYMK MIPOL1 NFASC SORCS2 RET AIF1L HEY1 JUND ITGB2 KRTAP10-11 SEMA6C TCAP ARRDC1 RRS1 LEKR1 KCTD1 DENND4B CLCF1 TMEM205 MCF2L SLC25A47 C10orf88 FBP2 TRIM9 ALOX15 MUC4 TMEM255B P2RY1 H3-4 POLE UBE2M TNFSF9 NODAL SLAMF9 BOLA2 IRX3 NEUROD6 ERICH1 SRD5A2 RXFP3 TMTC1 KRTCAP2 TRPV6 MOCOS SLC35F6 PEX11B EMX2 ASB2 RNASEH2C PDGFRA GDF6 LHX3 LY6H GEMIN4 NKPD1 RBP4 CREB3 PROCA1 MYD88 GNB2 PKNOX2 ADCY3 SLC30A1 KLHDC1 MYC AKT1S1 CCDC197 GALR3 SLC15A1 RGS12 TAL1 MC3R PAX7 METRNL SPON2 SSTR2 KLF6 GSN DNMT3A THBS3 SPRR1B SEMA6A ACAA1 PTDSS1 C8orf44-SGK3 PYGB SUMO3 LSP1 CXCR5 ASB13 RNH1 RPL28 IGFBP4 TPGS1 GRIN2C ADGRA1 B3GALT6 REEP4 CLMP ZNF232 IGF2 NKX2-2 HPN GAMT MVK PACC1 FZD1 BTN2A1 RAPGEF3 SPTSSA SLC60A1 ZKSCAN3 DEPP1 DPEP1 SLC49A3 EPHA4 DEPTOR PRADC1 PRR7 ITGB1BP1 MFSD12 TMEM230 OR4E2 GPR135 ABCC10 NKD2 C17orf107 EPHA8 SERPINA12 CRIP1 ELF3 UTF1 HNF4A ZNF48 GSTZ1 PTK2B TSPAN10 COCH ACY3 HTR5A H2BC21 LKAAEAR1 KRTAP9-4 ADO BRPF3 TRAPPC5 MIDEAS SMPD2 MYL5 SWI5 WNT7B FOLR3 CCNP WDR24 PRR22 MOCS3 GRN TBKBP1 C2CD3 POU4F1 PLPP7 DDX41 C6 NEUROD2 UTS2R TRPV4 GJB3 LMNA TSPOAP1 NXPH4 CALML3 TMEM248 PTH1R MXRA8 PRMT2 ARF6 SP9 SMARCD3 H1-10 POU3F1 IL18BP PLCD3 GRIN2D NEK6 COMP BPIFA1 PDE6B PSCA RFLNA AHNAK NAV2 KCNMB4 SYNE3 TSPEAR SOHLH1 RAI14 RARG FGFR3 CHTOP ZFPM1 LCN1 FOXQ1 RNF208 SKOR1 RILP PARP16 PHF19 WDR97 UBE2J2 UCN3 GDF2 CORO2B LRATD2 DNAJC22 SYT11 CYSRT1 MGAT1 EHD1 RORC PRDM12 IL1RAP PUSL1 CPLX2 CEBPA WWP2 EPDR1 SLC25A25 KLHL14 PDLIM2 KANK3 IL6R TRH H2AC21 CABP1 TMPRSS6 MYO18A LRRC73 FJX1 ADAMTS16 DLL3 SIX1 MPDU1 TLN1 DPM1 EFNA4 CDC42BPG NRM GPRIN1 TNFRSF10C NKX2-3 B3GNT8 TCHH PCDHA4 DISP2 TFF1 GSDMD TGFBR3L RRAD BANP KDM4B TUBB2B RPUSD1 HM13 OR13J1 PNMA1 PNMT FADD SLC2A9 CR1L LHX6 ADAMTS12 VSIG8 TMEM191C TIMM13 COL6A1 EAPP FAM89B AGPAT3 BMP1 C3orf70 BLOC1S2 DIO3 ISG20 PTCHD1 DTD2 AHNAK2 ABHD16B JAG2 BAGE3 SPRR2F IGF2BP3 SLC9A3 ADRB2 CDKL2 PSMB10 AQP11 GOLPH3 CLCNKB SKIC2 BPIFB4 CTXN1 NEUROG1 AMN SLC12A4 SLC75A1 PRTN3 ZACN TNRC18 GFOD1 MAPK8IP3 DNAJC4 CYP2F1 HYAL2 SNAP29 FEM1A LMF1 ADGRD1 LFNG SLC1A4 FGFRL1 SHARPIN ZNF583 ZDHHC8 CD72 SPRR1A TMC8 CAMK2A EFNA2 BOLA1 PCDHA8 CLDN3 ZMIZ2 B3GAT1 LMTK1 ATG9B PPP2R5C NLRP6 MAG JUNB CBFA2T3 DUOX2 OVOL1 VWA7 QSOX1 DGKA PNKP ZNF483 HSF4 LENEP TFDP1 DYNLT4 KCND3 KRTAP1-3 PHAF1 MAPK15 BRF1 ZIC2 ABHD1 CAMK2N2 S100A16 FFAR2 NPAS3 DOP1B H1-5 SOX14 OTOS CHRNE OTX1 PET100 MCCC1 TMEM238 MRPL36 RNF213 P3H4 MUC1 CAVIN1 CUL9 JPH3 PDIA5 QTRT1 FIMP1 LRRC4B CSTB SHANK1 TAS1R3 SPATC1L SH3GLB2 LGR5 DMTF1 KPRP ENTREP3 SNX8 TGM2 TRIM41 PRDM6 ZDHHC19 ATP1A3 DCAF12 RUSC1 KIFC3 KCNE1 TH PRSS8 RGL2 FAM43A PCDHA1 MRPL55 SFTPC SIGLEC5 MRPS30 GPSM1 ZGPAT CKS1B CNPY1 LYPD5 ABR TBXA2R SELENBP1 KRT8 MAP6 UPK3A MNT VCPIP1 MDK CUL4A R3HDM4 TBC1D3F ARHGAP5 NBPF15 TMEM190 SH3GL1 LRRC26 RNFT2 TUSC2 SLC39A1 WIF1 SLC26A1 STON2 PIK3R5 SCAMP3 NPTX1 ANKRD18A CPEB3 KCNK4 HOXB8 CELF5 SGTA SARAF TRIM65 TPGS2 FOXC1 KRTAP5-7 CCDC177 ITIH1 CHGA PYGO2 CRMP1 PPP1R14B ATP6V1G2 TEDC1 CYP26C1 CACNA1I PTPRU ZNF571 KRT80 PSMG1 C10orf105 TMEM64 CLTCL1 CLBA1 JSRP1 NIT1 HSPA5 DOK3 FEV ADRM1 FSD1 PC GPRIN2 KLF15 GLI4 PABIR1 PGLYRP4 FBXO33 NOP14 VDAC2 NPR3 H4C13 SCFD1 TRAF3 ADGRB2 SH3BP2 LMNB1 TNFSF12-TNFSF13 CACNA1H CEP72 PSAPL1 LRFN1 S100A3 ATP5MGL CD63 GNG13 ONECUT1 SPTBN4 SMIM24 OLIG2 SMIM29 ROPN1L COL2A1 TRIM36 DCAF8 RSRP1 PHACTR3 PYGM UNC5A PBXIP1 PCDHA12 USP18 ADRB1 MSANTD1 CUX2 RPL23A AGO2 GALT SHISA3 MEIS3 MT1A MYOC ING1 TAS2R40 TLCD3B TNFAIP8L2-SCNM1 EPB41L1 PCDHA5 PXDC1 COL4A1 KRTAP9-9 ROCK1 WDR4 P2RX3 TTLL10 DOK7 DHH ARHGDIG RASSF10 CIRBP PLAUR BLVRB RAB37 SHMT2 NDUFS7 KCNQ2 SCN5A SLC51A CYP27B1 FGF8 ADRA2C PRRT4 CATSPERZ NOTCH3 KCNAB2 TCP10L DPYSL4 ADAM8 SYNM PARP10 CCND1 PODNL1 ADAMTS8 GPR132 MOB3A CKB SOX18 SIGMAR1 SLC1A6 ELANE FOXB2 SERPINA3 BMP7 IL11RA MIDN HOXD12 POLE2 NID2 DHX58 GJC2 CA4 BTG2 ZNF595 ADCYAP1 CYP2W1 ACSS1 EFTUD2 H4C8 SLURP1 TCEA2 KRTAP12-1 EGR3 NRP2 NFKBIA FERMT2 MTMR12 PKM FOXF2 ALDOA PRODH EMX1 FOXS1 PIGP BEGAIN ITGAE CNTNAP1 FGD3 CCL27 MUC12 UBE2QL1 TLL2 LY9 SLC18A3 RNASE7 ASIC1 LHX4 AGTRAP WDR54 CLDN14 YTHDF1 ADA2 EVX2 C11orf68 MYL3 PWP2 GPR20 KCNK15 SYT7 STXBP2 TPD52L2 AJAP1 ICAM5 NPBWR2 QTGAL CBX8 CARD14 ASPNAT S100A9 CHRNB2 OSBPL1A EXOC3 ADGRB1 GLP1R NANP FOXB1 RALGDS SPAG7 BBC3 TCL1B TTC23L FLG2 MEF2D KIAA1328 UBE2L3 RAP1GAP2 SLC6A6 PURA TMOD4 ZBTB14 FITM2 NOM1 MRPL12 TAS1R2 PCNX3 PTPN5 REEP6 PCDHA2 BCL7C FSCN1 CPSF3 IGFBP1 ASGR1 FADS3 TAFA2 NUDT8 FRMPD1 ELL3 NFATC2IP GET1 LRP2 PAX2 PDLIM4 ZNF567 TRADD PMP22 MAD2L1BP SCNM1 ANKRD63 SPPL2B POMT1 ABCC3 FYTTD1 ABLIM2 KIAA1958 BARX1 KRT17 KCNJ4 DAO CALD1 UGCG RHOB LCE3D PLEKHG4B ELP2 SLC35C1 BOLA2B SFTPD OCA2 GPR15LG NEUROD1 MMP9 GMNN BRI3 KIF7 RAB40B CD46 MAF1 MYL7 ESR1 DEGS2 CELF4 TBC1D3 KRTAP5-11 PHYKPL NELFE NUBPL HRK PSD2 ITPRIP ASCC3 RNF44 CPLX1 SVEP1 KCNN3 MRPL53 RNF39 FTCD TMPRSS2 MICA TBX2 QRFP PITX1 FOS JMJD1C MAN2B2 OTOF SLC27A3 SHC3 RAB1B DLX3 ILF2 HDAC10 KCNIP2 S100A6 PPP1R18 TEX22 ESRRA CREB3L4 DPH7 PEX26 KRT85 MRPL20 PACS2 DNAH10 PDGFA IGDCC3 DRGX KCNF1 RGS19 ZMYND15 DBX1 SEMA6B CD14 NECAB2 NDUFAF8 DGAT1 NUDT22 PTGER2 SAMD11 CDKN1C TDRKH P3H2 GPRC5C TMCO6 RFFL RAC3 NFIX PLEKHG4 ENDOG ATP11A ARSA PAXX PLCB3 CHCHD7 ADAMTSL5 NKX3-2 NEFL RNF224 RAB3IL1 P4HA3 HAS2 KRTAP4-8 AXL SIX3 SRMS AVPR1B H2AC15 BAGE5 KRTAP12-2 CCDC127 CDH5 MXRA7 TACSTD2 MT1E DNPH1 THPO RFNG LRRC30 TEKT4 LELP1 BAGE DNAJA4 CDH23 SEPHS2 MICOS13 SNX33 LAD1 LDB3 SRP68 PCID2 BID RASGRP2 ELFN1 HDHD5 TNFSF13 HSPB9 DNAJB5 SOX2 TRIP13 STAC3 ARHGEF25 GATD3 SDC3 RYR2 HAGH C2CD2 COX19 MRGBP SLC38A1 VWA2 FIGNL1 DNAAF5 SCUBE1 KHDC4 MIF4GD DLK2 ZNF74 C1QTNF8 SLC3A2 SHC2 LRRC3 FCMR ZNF692 FRMD1 SPATA2L PDXK PLD4 ZNF540 LSM7 CHRNA4 WNT1 KRTAP10-2 PFDN2 MS4A15 CYC1 ZFP36L2 GNG8 CCT5 ANKRD33B KANK4 MAFA MFHAS1 MEP1B ANKRD34A NPBWR1 SLC25A10 RDH8 CLDN7 NDUFV1 IL17RA FOSL1 NELFA ZFAND6 PPP6R2 KLK9 CD1C KLHDC2 C2orf81 ZNF827 FAM177A1 ACTR5 PRUNE2 DDIT4 GJA5 PMEPA1 OXR1 KRT73 ESPN TUBA8 COL18A1 CACNG4 MCEMP1 BARHL1 GLS2 ARHGEF2 PCDHA11 RTN4RL2 NOD2 PXMP4 CLDN5 PCSK9 UBE2Q1 SBNO2 VAV2 TRIM25 PLK5 CHRDL2 CABLES2 SLX1B SOCS1 MGAT2 SHISA7 ADAMTSL4 TMPRSS12 PHLDB1 BGLAP ASXL3 SRSF2 ABHD14A DDN PRMT2IP PAPLN EXOSC4 IGSF9B KBTBD13 PCNA HES7 FGFR2 COMT TENT4A HR GPR33 SLC8A3 GNA14 ZNF276 ZDHHC11 SSTR5 S100A10 GMCL1 EPHA2 TAF6L RHBDF1 OR5C1 SNAP47 SPMIP6 ANXA9 LTO1 PAQR6 LYPD1 FOXO1 AHRR PTMA MXD4 DGKG LBX1 C22orf39 SPRR2D CCDC85B SRF DCTN3 PRKG1 OLIG1 RAD51 DCLK1 GPR146 KSR1 DDX39B CTRC NEU2 GFRA2 CCDC97 TSNARE1 DENND1C LPCAT1 SERPINB1 TEKTIP1 OST4 LEMD2 TMEM229A SLC38A10 CHRM1 MEIS2 GRINA RASSF7 SOX21 PRKAR1B ADGRG1 KLHL35 CPN2 PKD1L1 TMEM121B ARPC1B MECR GDPD3 CIART FBXL8 LHX2 NPR1 ENHO RELT PKN1 NEK8 H2BC26 DOCK1 SLC16A5 SYT2 GRM8 DCAF5 IYD UNC13D ANKRD27 ADAMTS2 KCNG1 PPP2R2C RILPL1 TBC1D17 NBPF1 TRIM35 KIF26A SHC1 PDK2 PPME1 TRIM8 ISCU PROX1 ADCK5 N4BP3 ONECUT2 KRTAP10-4 MESP1 HMGCS1 LY6K SMARCA5 WHR1 NTRK1 NFATC2 GABBR1 SELP SPMIP8 CIMAP1D PLPBP ZNF718 H2AC20 TNXB EDF1 FLAD1 RCCD1 MVB12B RHBDL3 LCNL1 CHST8 TMPRSS3 CDC42EP2 PSD BOC DXO SSR2 BLOC1S4 PLCG2 ECM1 CRHBP SCARA5 SRSF7 DNAJB9 TSC22D2 ZNF605 ZIC5 PXMP2 MNX1 ZNF860 AVPR1A MVD ROBO3 OBSCN ADAMTSL2 CHRM4 ZNRD2 S1PR4 NPTX2 ZNF146 TFR2 TLCD1 KDELR1 PTK6 MTERF3 C19orf33 LPIN1 FAM20C CBS RBM8A SOX5 SYVN1 B9D1 YIPF3 EPPK1 DUSP4 EFR3B NMNAT2 FKBP10 ATAD3B SOX9 TAC4 S100A7A MAPT SLC22A31 COXFA4L2 ASB16 TUBGCP6 MYORG COL27A1 ARHGEF10 GPR78 VEGFB CPZ SP8 H2BC15 C10orf62 PLAG1 P2RY2 ARC ASPG TTC39C SMAD3 PLPPR2 KCNS2 ID1 CDS2 RAMP3 ATG16L2 SNX27 BMP4 NADK NOG GTPBP2 EGFLAM ST3GAL1 TREML2 MATCAP1 FGFBP1 EDN2 NFKB2 KRTAP12-3 CLDN4 NAPRT HAPLN2 RPS6KA4 PCGF1 JAKMIP1 TRMT2A ADGRE3 SLC22A5 CTDNEP1 GPRC5B SLC12A2 GCNT2 BSX SH2D2A TNFSF14 RASL12 UBAC1 RUNX3 CPNE7 TYMS EXD3 IFITM10 KCNB1 OSBPL2 RHOBTB3 PCDHB15 GDA CORO1A HPCA LRR1 CARD10 SLBP APC2 MRFAP1L1 IGDCC4 CXCL14 ZFTRAF1 ACKR5 GRIN3B TINCR TOX2 GADD45G C3 TBX21 CDK9 RING1 NIN FZR1 GBA2 CH25H SPACA3 SLC32A1 ITIH5 HMGA1 SMCP TPSAB1 CCDC166 S100A4 SCARF2 FKBP2 KCNK9 CAMK1D PUF60 KRTAP1-4 ISLR CES4A RETREG1 NEU1 CNOT12 TMEM114 POLR3GL OPRD1 KRTAP4-3 ZYX SACK1H HTRA3 C1orf35 SAPCD2 PTGDR ARID3C AP5B1 SSRP1 HOXD13 MED29 KCNJ9 TECPR1 PGM2 WNT10A TMEM151A S100A12 PRAP1 PPM1M CEP170B SECTM1 CYP24A1 PPIL6 NBPF10 PCBP3 NIBAN2 AIRE MADCAM1 DPYSL3 TMEM240 KIFC2 KRTAP10-1 NDUFS8 NTSR1 SAC3D1 GALNT9 TRPM5 SNX17 NHLRC1 VSTM2L GCKR PLEKHD1 ZAR1 TNFRSF10B RPL38 FEZ1 TMEM121 ELP5 DOC2A GRID2 MAP2K3 KRTAP4-11 CAMK2B LYSMD1 ACY1 RGS11 ULK3 JTB EPC2 ICOSLG HLCS LRRC14B ESCO1 RPRD1A HS3ST6 CIPC PITX2 PDCD1
Column: mmc7.xls-Cao_et_al-Cao_et_al_Supplementary_Data_8
Caption: components of the PRC1 and PRC2 complexes and downregulated by TGFB2-AS1 overexpression (Figure S6J; **Table S7**)  Table S7. List of TGFB2-AS1-Dependent and PRC1/PRC2-Dependent Downregulated Genes, Related to Figure 6 or Figure S6Excel table with 4 sheets depicting the comparative analysis of PRC1/PRC2-dependent genes versus the TGFB2-AS1-regulated genes, as explained in the methods

Genes (907): CCDC148 ALKAL1 RUNDC1 UBE2L6 CPSF2 KLK10 PIK3R6 LRRCC1 ZNF148 SLC35F4 ATP5MC1 PRSS16 MRPS14 PDE3A PDP2 HPS3 NSUN7 UNC13B USP13 PAFAH1B2 UBAP1 RO60 SPRN POTEM YES1 ZNF23 MRPL9 CLDN18 TMEM132E IGFBP5 RPTOR BPI GPR176 OR5B21 NCDN TMEM175 COX18 CAMK4 CHEK1 VCP EIF4G2 CHN2 MBD3 ICE2 DCDC2 OR5W2 JAKMIP3 ETNPPL TOB1 CDH4 SPECC1 PRRT3 HMG20B GAK NPHP1 ZNF10 SNRPG KPTN WNT9B GNAO1 OCIAD1 WFDC8 OIP5 FNDC1 ROMO1 UBE2K BDH1 GALNT3 ASAH1 HDGF DNAH14 TMEM44 CHID1 LAMC1 SLC16A8 EGR1 TRPC6 MTG2 ABHD17B C14orf132 KPLCE DYDC2 MAP3K12 FAM43B CD160 MOK FDPS HDHD3 RAB11B DELE1 SLC5A6 MBTPS2 SRCAP RIOK3 HDC SP1 IK SMYD3 C1QTNF3 LRRC8B OR4N4 PAIP2 TMEM198 RB1CC1 NCSTN OTULIN MAP3K4 ABT1 IL27 KRTAP3-2 ZBTB5 ATP5F1E HID1 SACK1A NUP155 NUSAP1 ATP5MF MREG LSM14A MYLK3 NEUROG2 RGS5 DYDC1 DDX19B CUEDC2 ZNF705G ZNF18 FASTKD4 PARM1 PCDH19 ERAP1 CYP2R1 GCSAML AP1G2 LCE2A DLX1 IGFBP7 EME1 SLC7A2 ZNFX1 YTHDF3 ATP5MF-PTCD1 CELF6 BCL11A CTSL COG2 SLCO5A1 ZNF260 RSPO4 NOTO SPINT2 FBXO21 AHCY GFI1 KLHDC9 MOGS KCNK1 TRIP4 CMBL EID1 GRIA4 ATF4 DSP ZNF383 ACAN CHPF COPA NFYC LYSET NDUFA2 REEP5 ZNF398 NAE1 ADAT1 PLS1 MAN1A1 TJP2 ZFPL1 TRHDE ALG2 CPA1 ACO2 KLHDC10 RFTN2 MTHFSD GRHL2 PCDH7 GAB1 INMT MPPE1 SPCS1 TNFSF11 KLRG2 PITPNM2 ACKR3 RRP1B SAMD7 CHD5 EIF4B POU3F2 LHX9 CCN1 EIPR1 KCNE4 PLA1A FAM120B VAPA SSR1 OR4Q3 FOXP2 TRAF6 C2CD5 TOMM5 CD44 PLD1 IPMK STX18 DESI1 FRA10AC1 S1PR1 BUB3 MDC1 EHD2 RBM7 OR2G2 CYP2D7 PHF14 CD300A ASNS ATP9B SETD7 TRIM29 RBM14 TMEM170A USP8 SLC25A32 DDAH2 ADPRH SNAPC1 BLOC1S6 MBIP MMAA ZNF519 LRP8 SPG7 MINDY1 ZNF585B CFAP100 TCP11L2 MED19 FOXO3B NOB1 GGTA1 PPP2R3C FAM186A PPP3CA NR4A3 KRT9 MMP20 SKA3 ETFB ZNF507 SLC39A11 ANXA7 NT5C3A FBXO16 ACVR1B TOR1AIP2 EID3 ERBIN DUSP12 OAZ3 ATP8A1 SCN3B WDR70 LEO1 VAV1 POLR3C OR5AU1 CDC6 PCDH8 CCDC157 AMACR C5orf46 ANKRD34B FANCG VGLL2 RNF187 SLC2A13 ERG TPPP2 PRSS36 RICTOR FOXI3 VPS37A ARMC7 COLGALT2 FOXD4L1 ZNF622 TUBGCP5 CISD1 DNASE1L3 TMEM18 CLN3 DENND3 RPL5 MED12L NIPSNAP3B ZNF573 ADAMTS1 APEX1 AASDHPPT TMEM178B MACROH2A1 L2HGDH USPL1 PIP5K1B KAT6B FZD3 C11orf96 TEN1 WDR3 CDX2 CASP14 HEMK2 CCT8 SUPT16H DCP1B MRPS24 RARS1 ZFY DCTN1 RTKN2 ENC1 CEP192 CCNL1 ACTG2 BTG1 FKBP9 NDNF TMEM220 KRT71 PATE3 CAMSAP1 PRDM13 RALGAPA1 PTPN21 SLC45A2 GPR137C ZNF667 PILRB TRAPPC8 LENG8 SPCS2 CD55 RIMOC1 UCHL5 FBXO10 CAD CD164 ZKSCAN8 MIMS1 CCND2 PKIG AURKAIP1 SLC6A20 NDUFAF2 MYG1 UBE3C TPM2 WDR74 FXYD6-FXYD2 PTGES3L-AARSD1 ZFAND5 CCDC59 TFRC SPINDOC RFC2 AP3M1 MME ZSCAN22 GHITM C1orf226 PAM16 FBXO34 STRN3 OR2B6 TRAPPC12 BHMT2 KLK11 FUT4 OR4K2 PFDN5 RUNX1T1 FGF9 EHD3 POLR1F ZNF527 AMER2 MBOAT1 SMARCB1 USP35 FABP5 NACAD ALX1 H2BC17 SPRR2B CASC3 LANCL2 SEMA4G NCOA2 HCRT RIC3 CEP85 SAV1 PIEZO2 NUDT16 ADGRV1 JKAMP ZFYVE21 GALNT1 PIRT SAXO5 ARHGAP40 IL33R MIXL1 ESRP2 ZNF425 EXT1 FTH1 IRF9 RPP25 CAPN2 ZC3H3 UQCC3 MEMO1 ANKHD1-EIF4EBP3 DTX4 DUSP22 SRSF1 C20orf203 C1QTNF2 IL4I1 MZF1 JPH4 ZNF638 ECHDC1 PCDHB2 KRTAP3-1 MAPK1IP1L PLCG1 EBF2 OPRK1 TMEM70 DRC11 IL5RA EHD4 INPP5F ELOC FOXL1 PFN1 RAET1L PCLAF TPRKB RNMT DGKI ACP1 FCGR1A DCAF13 STX5 MRPL27 FXYD2 STAT1 RNF167 SGCZ RPL37 AACS RIMKLA UFD1 ZNF529 SPATA46 SYNE3 STAT6 LARP4 ARFGEF2 TIMCC ENO3 PDK4 TMEM60 DHX32 CITED1 RNF112 MRPS21 PROC BHLHE41 IRF6 SEC61B ANKRD11 MOAP1 KRT40 CYB5B ZNF875 SLC12A6 DDAH1 INSM1 CLDND2 TECTA ZBTB37 RNF115 YWHAZ C5orf15 TCF24 RAB31 RNF138 R3HCC1 GBGT1 PGF YAE1 CALR MTHFD2 BMPR1B PDK1 GOLGA5 ATP6V1B2 HSF2BP CDC45 MSH5 ABCC11 PPIA NUF2 TLK2 NRCAM DIRAS2 ZC2HC1A XRCC6 STX6 KDELR3 GOT2 DMAC2L WWOX XCR1 MEIS1 UBR7 TDRD1 CLC LPL SF3A1 GATA3 DHX40 RTN1 PTS RTN4 APOBEC3H TSPAN31 SPAG5 CXCL5 SUV39H2 PCMTD2 CCDC178 RDH11 LCORL AP4S1 HYLS1 SUMF2 GLT8D1 TOR1AIP1 ATP6V1E1 N4BP1 KCNE2 CCT2 PRSS27 PAAF1 POLH BPHL XRCC3 EPRS1 DLGAP1 COX8A UTP23 CDC42SE1 CDK6 GOLIM4 TARBP1 KCNH4 SSBP2 HHIPL2 NEK9 COLEC12 NKG7 CNOT2 NET1 ANKHD1 SOS2 GDAP2 OR8I2 TMX2 EXOC6B ACOX1 SAR1A TRIM26 FRMD4B LONP2 PPP4R3A TNPO3 SH3YL1 CLIC1 C1orf53 USP36 LCE4A ALOX12B ALK ZNF423 GPR148 GLIS1 THEM4 CBX3 AATF ORC5 IRF4 CDC27 ZNF768 SERINC3 ZNF141 PHF5A WDR35 TRIM52 SPATA2 TARS3 ERP29 UMOD IRAK3 H3C3 GNA12 MYH3 HUS1B DIXDC1 DLX6 KCNA2 NACC2 DAP RAB43 TMEM223 ATRAID PKLR LRP1 CASP7 MED31 LYPLA1 ZNF747 CCK IRF8 RIPOR3 KBTBD3 BEST1 ALDH9A1 H2AC6 ESX1 NRG2 LYSMD3 BOLA3 CCDC186 RDH12 BCL2L13 VSTM2A TMEM168 ZNF33A ASIC2 TUBB SF3B5 RABGAP1L DUOX1 NUPR2 ANKRD2 TMEM116 SLC25A11 PDE7A AKAP6 TIGD2 ARMH4 PHTF2 YIPF2 LMOD1 PSAT1 CDCA5 HS6ST3 C11orf71 METTL3 CPEB2 NPFF AARS1 SMIM43 AJUBA FXYD6 ATF1 TPM3 KRT5 PCDHB3 SLC25A24 PROZ H2BC3 HTR3A LRRK1 UNC45B C17orf100 DPP8 OR6K2 DACT1 PGBD2 PET117 CACYBP ERCC8 KIAA0319L CST11 PSMG4 GPR158 SEC14L1 CRIM1 HNRNPU PEX12 ACADL SIX4 LNX2 AP2B1 SH2D3A MTMR7 POLR1D SLC16A12 ZNF804B KLHDC4 TGOLN2 ZNF462 CASP2 L3HYPDH ESRP1 COA4 RAB10 ARHGEF19 TMEFF2 ZNF221 SPRR3 LEF1 H2AC17 HSDL2 MRPL57 RIMS2 FAM135B RASSF4 ZNF789 HCRTR2 PRC1 SLC6A4 EPB41L4A CDK16 EDARADD MLLT11 PHAX CLDN1 LRRC61 ENTREP2 CSKMT RFC5 TXN FLVCR1 DOHH GTF2A1L ADK PRRX1 KRTAP3-3 BTNL2 PTPRN2 TMEM231 DERL1 WDR43 ZCCHC7 METTL25 CCDC85A CNOT7 ANO6 HSD17B2 ACTR3C MAP4K3 ZC3H14 PLA2G4E NUDT7 KLHL32 TPRA1 RAB29 NCOA5 SLC35F5 AGAP2 UCP2 GTF3C2 NFS1 ATP1B1 KALRN AARS2 KLHDC8A CAV2 ARIH1 SLC25A37 SEMA5B RAD23A UPK1A POTEG CUL5 XKR7 PWP1 PKP4 RBM14-RBM4 H3C12 SYT1 OR4D1 THSD4 GRPEL2 GCM2 CARD6 MIS18A DCAF4 ZNF780B FLRT1 BACE1 CDKN2A SF3B4 STAMBPL1 TMEM179B C9orf85 SYCP2L COASY TIMM29 WDR26 ZNF672 MTMR11 NKAIN1 TIMM17A DDX21 FAM131B FXYD3 GCNT1 THAP4 TRA2B PTPN11 VPS13A LIPG PTPRE DMAP1 RHOF HNRNPA2B1 B3GALNT1 UGGT1 ASH1L PTCH1 CFAP61 IL7 HADH PSMD7 RAB6D GJA3 C15orf61 NDUFB1 FBXL19 KTI12 POLR3B CRKL HECW1 UBQLN1 DCD NR5A2 KGD4 SCRIB RTRAF UBAP2 DGUOK DMGDH XRRA1 XPO5 YWHAG MRPL17 SYNCRIP ALDH7A1 C1R CLDN12 LGMN APBA2 APOBR KCNN1 OTUD7B ANKRD12 FARSA NLE1 FOXP1 KCTD21 CHCHD2 MS4A8 TTL TARBP2 CRNKL1 GON7 OSGEP PTGES3L TXNDC16 POGZ BZW1 KAT7 PRORP DHCR24 IRAG2 MAP3K7CL
Column: mmc7.xls-Cao_et_al-Unnamed_2

Genes (77): PRPH KRT1 CACNG4 ADAMTSL4 PGLYRP4 TNXB H2BC26 TMEM59L APC2 S100A4 KLHL29 NOTCH3 ELF3 MAFA BARX2 ALDH3B1 PRAP1 SYNE3 ZFP36L2 FGFR3 FAM43A SCN5A PLAAT4 APCDD1 KRT15 CFD H2AC15 ATG16L2 KIF7 FOXQ1 SOX2 HSD11B2 HNF4A ACSS1 NOXA1 PAPLN CLDN3 AQP3 PSAPL1 GABBR1 SPON2 CYP2W1 WNT11 PSCA FBP1 IGSF9B SPRR1A EXOC3L4 MT1A CRIP1 RNF39 LYPD2 HM13 NRARP CYP26A1 H2AC21 DLK2 MCF2L ZFTRAF1 ADHFE1 KHK FGFBP1 CH25H LY6D TNFAIP2 ANXA9 PGLYRP3 RTN4RL1 CDH23 EXD3 HS3ST6 GDF6 BMP7 ID1 SECTM1 PRODH GPR132
Column: mmc7.xls-common_genes_with_TAS_T-79_common_elements_in_Shared_PRC2_EZH2_and_PRC1_uH2A_target_genes_in_DU145_Scramble_cells1_and_TGFb_TAS_Downregulated_genes

Genes (31): ADAM8 PSCA TMC1 GPR132 PLAAT4 FOXQ1 SOX2 CH25H CDH5 SPRR1A ID1 RSAD2 ELF3 CDH23 NOXA1 CYP2W1 RNF39 CD7 TMOD1 ITGA7 NGFR BARX2 SECTM1 ADRB2 PGLYRP4 KRT1 FBP1 LYPD2 PGLYRP3 AQP3 CYP26A1
Column: mmc7.xls-common_genes_with_TGFb-33_common_elements_in_Shared_PRC2_EZH2_and_PRC1_uH2A_target_genes_in_DU145_Scramble_cells1_and_TGFb_Downregulated_genes

Paper: PMC6859500 (part 2 of 3)
